Gene lists read by software from the paper's tables and supplementary files (Rummagene). Names were converted to human gene symbols, whatever the organism studied; row order is not kept.

Genes (60): ARHGEF25, TLX3, CGAS, TM6SF1, GUCY1A2, GATA5, NPY, ARMCX4, OVOL1, TRIM58, DLEC1, PCDHGA12, ADCY4, DRD4, BOLL, NR2E1, UTF1, VAV3, EPHA4, SCN3B, KRT85, ATP8A2, FOXE3, EMILIN2, ST8SIA2, TAMALIN, CELSR3, GULP1, INS, SYK, SERPINB3, CDKL2, ZAR1, DEFA3, H4C6, DNAH17, WNK2, ZMYND10, NTRK3, MAGEA3, JAKMIP1, NLRP3, GZMB, KIF17, CYSLTR1, CLXN, KCNC4, CNIH3, H2BC26, DAB2IP, EGR2, ADCY5, HOXB4, MAGEA6, NGFR, OLFM2, ADAM8, KRT83, IRAK3, CST2
Column: pone.0019862.s001.doc-0-Table_S1_List_of_differentially_methylated_genes_in_single_hepatocyte_derived_from_HBHC_P_0_001_1
Caption: β>0.15, which resulted in the identification of 63 CpG sites corresponding to 62 genes (**Table S1**)  List of differentially methylated genes in single hepatocyte derived from HBHC (P<0.001). (DOC)  Click here for additional data file

Paper: PMC3100314
